Paper: PMC10063227
Source: Rummagene, which extracts columns of genes from supplementary tables. Genes are given as human symbols even where the study used another organism, and not in the table's order.

Column: research.0097.f1.docx-0-Gene_name_1
Caption: Physiological index detectionFigs. S1 to S7Tables S1 and S2  Click here for additional data file
Genes (13): ZNF791 GEN1 SLC22A23 PLP1 ABHD10 KCTD20 PRR5L TWNK GPX3 RBM15 RBPJ SAMD4A APH1B

Column: research.0097.f1.docx-0-Gene_name_2
Caption: Physiological index detectionFigs. S1 to S7Tables S1 and S2  Click here for additional data file
Genes (17): MKLN1 MTMR3 RNASEH2C ARL8B ZSCAN31 MOGS MPZL1 BMAL2 GABARAPL1 FAM219B LRRC8D FAM217B GRPEL2 IL4R MUC16 IBA57 ZBED6

Column: research.0097.f1.docx-0-Gene_name_3
Caption: Physiological index detectionFigs. S1 to S7Tables S1 and S2  Click here for additional data file
Genes (17): TRIO ATF3 IL10RB HRH1 RIF1 TCF3 PEX2 MXI1 NDUFA7 NBDY NAV2 NPR3 ITPR2 FOXP2 EHBP1L1 CDK18 SNRPD2

Column: research.0097.f1.docx-0-Gene_name_4
Caption: Physiological index detectionFigs. S1 to S7Tables S1 and S2  Click here for additional data file
Genes (17): RPL14 ARF4 ETNK1 CDC25B GORASP2 MYO5A ADD3 TYW5 G3BP2 CSNK1G3 PRELID1 ACP1 CNOT9 CHMP1A UCK2 BIRC2 DHCR24
